Gene lists read by software from the paper's tables and supplementary files (Rummagene). Names were converted to human gene symbols, whatever the organism studied; row order is not kept.

Genes (456): YWHAH, RPS7, CD74, EYA2, POLB, UACA, ERCC6, AGTR2, CX3CR1, EIF2AK3, PTPRC, NCK2, SERINC3, NCK1, MAPK7, SFPQ, GRINA, CRH, FZD9, INS, POU4F2, BMP5, NDUFS3, NOG, GHITM, ACAA2, MSH6, GSK3A, RRP8, TRAF7, PLEKHF1, MDM2, TMEM14A, CCAR2, ERP29, SP100, CSF2, PHIP, BRCA2, SLC35F6, KRT18, TP63, AATF, CASP4, SH3RF1, MAP3K5, CD14, ATF3, CUL3, VDAC2, GDNF, PRKRA, TNFRSF12A, CUL4A, PIAS4, CREB3, NDUFA13, TLR3, FHIT, PDK2, TICAM2, FXN, YWHAQ, ATP5IF1, CSNK2A2, SEPTIN4, PDCD6, DDX3X, TIMP3, SNW1, HGF, CREB3L1, FADD, GNAI2, DAB2IP, BCL2, PPP3R1, KRT8, BCL10, TGFB1, HRAS, RFFL, ZNF622, CASP3, DAPK1, FGB, SSTR3, IL2, CYP1B1, AVP, ARL6IP5, RNF41, LRRK2, DEDD, ZNF205, GABARAP, GATA4, GNAI3, EPO, EDA2R, PRKCD, TERT, SFRP2, BBC3, TRIM39, PDCD5, PRKCA, HTT, LCK, ABL1, BRCA1, CD28, ITPRIP, SKIL, CX3CL1, NOS3, NME5, INHBB, CYLD, MFF, MELK, AGT, TIMM50, YBX3, PML, FGFR3, WDR35, LGALS3, BCL2L11, PDX1, PTPN2, PARK7, SRPX, MAPK9, DEDD2, GSKIP, PRKN, IGF1, PEA15, TMEM161A, CRIP1, CASP9, PSMD10, FAIM2, TXNDC12, SCG2, POU4F1, DAXX, BCAP31, SENP1, CD38, JMY, CFLAR, SRC, WWOX, BDNF, PHLDA3, ERN2, FBXW7, TPD52L1, SCRT2, MSH2, BDKRB2, CHCHD10, PPIA, ARRB2, CASP12, COA8, GSK3B, PPARD, S100A9, BCL2A1, ELL3, GCLM, DYRK2, TFDP2, PF4, TPT1, P4HB, FNIP2, INHBA, ATM, ITM2C, MAZ, MARCHF7, ATF4, S100A8, PARP2, NBN, DAPK3, IL7, UBB, RB1, PDCD10, RBCK1, JAK2, MMP9, BCL2L14, CASP8, PPIF, GSDME, PIK3R1, THBS1, DDIT3, SERPINE1, MAP2K5, BMF, CDKN2D, PLAGL2, MAPK8, TNFRSF9, CD27, PAWR, ZSWIM2, BCL2L10, YWHAG, BAX, ACKR3, ITGA6, BCL2L1, MIF, ATP2A3, BNIP3, RPS27L, CD5, KITLG, TMBIM6, NOC2L, MPV17L, TRIM32, BCL2L12, DPF2, STK3, UNC5B, RTKN2, EYA3, HRK, LY96, BAG6, LGALS12, PLSCR3, CSNK2A1, PPP2R1B, TP73, FAS, STK24, PRKDC, PERP, DIABLO, CLU, TNFAIP3, PPP1R15A, CASP10, FGF10, PTGIS, STK11, DDIT4, TGFB2, BIRC6, RHOT2, TOPORS, HIP1, NR4A2, YWHAE, RELA, ANXA6, CD44, DCC, SIAH2, RPL26, HIPK2, TMEM109, PAK2, DBH, RTL10, IL12A, FASTK, FAM162A, TCF7L2, CTTN, TP53, SNAI2, PRDX2, HYAL2, TAF9, BCL3, USP47, BTK, HMGB2, IFNG, YWHAZ, UBE4B, TNF, SORT1, PINK1, NOL3, ZMYND11, TMEM102, BMP4, TRAF2, MSX1, SGPP1, BCL2L2, DDIAS, AEN, CIDEB, NONO, FYN, ARMC10, CTSC, GFRAL, E2F1, TM2D1, CASP8AP2, PTEN, TP53BP2, APAF1, E2F2, DAPK2, ENO1, RNF186, FASLG, ITGAV, SELENOK, AR, ITGAM, HNRNPK, STRADB, ING5, PPP1R13B, CEBPB, BAG5, CD70, FAIM, LTBR, BAG3, DAP3, BIK, CD24, WNT4, JUN, SHH, BOK, FGA, DAP, CD3E, P2RX4, TYROBP, MAGEA3, CCK, RIPK3, NGF, FSTL1, TNFRSF10A, DNAJC10, ZNF385B, USP28, MAEL, RET, BLOC1S2, PSME3, MADD, PDIA3, BNIP3L, TNFSF12, TRIB3, TRADD, SELENOS, ERBB3, ZDHHC3, BAD, EP300, IL6R, PTH, TNFSF10, NHERF1, STK4, YWHAB, CRADD, STX4, PRODH, IL33, PSEN1, TNFRSF10B, MAPK8IP2, NACC2, IL20RA, CASP5, P2RX7, RPS6KB1, MKNK2, NGFR, CUL5, NKX3-1, NFATC4, DDX47, ZNF385A, ZC3HC1, BCLAF1, DEPTOR, SST, PELI3, SMAD3, ING2, DDX5, GPX1, UBE2K, TMC8, RNF183, CUL2, ATP2A1, ASAH2, UMOD, MNT, CHEK2, SFN, BID, CXCL12, HTRA2, PTPN7, EPHA2, EYA4, STK25, IFI27L2, TAF9B, BRSK2, GGCT, CASP2, TFPT, NANOS3, SHISA5, TNFRSF10C, FGG, MOAP1, RPS3, PPP3CC, HMOX1, SLC25A5, PYCARD, RNF34, IKBKE, PTPMT1, SCN2A, NFE2L2, CASP1, IL19, TMEM117, GZMB, PAK5, ARHGEF2, PCGF2, PLAUR, TLR4, TNFRSF25, CTH, SOD2
Column: peerj-13-19077-s001.xlsx-Table_S1-Unnamed_1

Genes (45): CHMP7, GSDMD, TP53, NLRP6, IRF2, CHMP4B, CHMP2B, CYCS, TP63, CASP5, CHMP6, IRF1, IL18, CHMP3, TNF, GZMB, AIM2, CASP6, TIRAP, GSDME, NOD2, NLRP7, SCAF11, NLRP3, NLRC4, GSDMC, PJVK, GSDMB, CASP8, PYCARD, IL6, GSDMA, ELANE, CASP3, CASP9, CASP1, BAX, PRKACA, CHMP4C, GPX4, PLCG1, CASP4, CHMP4A, NLRP2, CHMP2A
Column: peerj-13-19077-s001.xlsx-Table_S1-Unnamed_2

Genes (66): SLC39A14, TP53, ATP5MC3, G6PD, TFRC, GLS2, GCLM, ACSL3, PGD, PCBP1, CYBB, CBS, SLC40A1, ACSF2, PRNP, SQLE, LPCAT3, FTMT, HSPB1, ALOX12, DPP4, GSS, FADS2, FDFT1, SAT2, EMC2, NFE2L2, ATG7, SLC7A11, GPX4, SLC11A2, ALOX5, ACSL5, ACACA, ACO1, SLC39A8, PCBP2, PHKG2, NCOA4, HMGCR, TF, CS, VDAC2, ACSL4, CP, HSBP1, PROM2, AIFM2, CD44, STEAP3, FTH1, CARS1, FANCD2, SLC3A2, VDAC3, ZEB1, GCLC, RPL8, PTGS2, ST3GAL5, ACSL6, FTL, ATG5, CRYAB, ALOX15, IREB2
Column: peerj-13-19077-s001.xlsx-Table_S1-Unnamed_3

Genes (286): HDAC6, TLK2, KAT8, TPCN2, ADRB2, ATP6V1C2, MTCL3, BCL2L11, GSK3B, TBK1, ATG5, ATP6V1A, MAPK15, TP53INP1, GPR137, ATF6, CTTN, MAPK8, SNCA, ERCC4, LEP, WDR6, DRAM2, PIM2, GPSM1, TP53, OPTN, ATG14, PIP4K2B, SESN2, ATP6V0A2, WAC, NOD2, SMCR8, MTMR9, EIF4G1, RUBCN, BAD, DDRGK1, TSPO, BNIP3L, VPS35, NLRP6, GATA4, TRIML2, MTMR8, ATP6V0B, SIRT2, ABL2, MTMR4, CPTP, LAMTOR4, RAB7A, DEPDC5, USP13, PRKAA2, ATP6V0D2, C9orf72, KAT5, TSC2, USP33, HTT, ATG7, VPS13C, CDC37, NRBP2, CISD2, STK11, BMF, GBA1, MTOR, KDR, KDM4A, RRAGD, TRIB3, UFM1, UVRAG, MTDH, RNF5, ATP6V1E1, DDIT3, WDR41, LAMP3, CTSA, RHEB, MT3, HTR2B, PIK3CA, DAPK3, ZKSCAN3, ATP6V0D1, PIP4K2A, HSPB1, FTL, BNIP3, TRIM27, GSK3A, USP10, SLC38A9, PIK3C3, ATP6V0E2, TRIM65, SEC22B, TRIM5, PRKAB2, MFSD8, PLEKHF1, ATP6V0A1, PIK3CB, PLK3, EIF2AK4, LAMTOR2, RPTOR, ATP6V1B1, ORMDL3, QSOX1, TRIM68, SPTLC2, DCN, DHRSX, UBQLN4, TFEB, TRIM38, RASIP1, LAMTOR3, GAPDH, CASP3, SUPT5H, TAB3, CLEC16A, SESN3, SREBF2, IL4, BOK, TMEM150C, FOXO3, SCOC, SNX5, MID2, ATP6V1B2, WASHC1, ATG2B, VPS26B, DAPK2, PRKN, KLHL3, FBXO7, RAB39B, ZMPSTE24, GNAI3, FEZ2, HSPB8, CSNK2A2, LGALS8, CAPN1, ATP13A2, PHB2, TP53INP2, PIK3R2, LEPR, PSAP, BAG3, RRAGC, CDK5, PJVK, TAB2, WIPI2, SYNPO2, FZD5, MEFV, USP30, SNX32, RUFY4, UBQLN2, EPM2A, HGF, TIGAR, TRIM21, MAPK3, RB1CC1, CHMP4A, WDFY3, FYCO1, KIF25, RALB, FOXO1, RAB3GAP2, SNX6, TRIM8, RNF152, RETREG3, IRGM, RNF41, CLN3, CALCOCO2, RAB8A, ATG13, USP36, NEDD4, BCL2, TRIM13, TMEM39B, MET, PRKACA, PRKAG3, TRIM34, TEX264, TMEM150B, KLHL22, PIK3C2A, VPS13D, IL10, PLK2, VPS26A, STAT3, SVIP, LAMP2, EIF4G2, OSBPL7, FOXK2, TPCN1, MTMR3, CDK5R1, TRIM6, PARK7, FLCN, POLDIP2, NPRL2, TMEM59, HTRA2, TREM2, STING1, IFNG, ATP6V1E2, PIP4K2C, WDR24, GFAP, GOLGA2, TMEM39A, ATG2A, TRIM14, NCOA4, ATP6V0E1, RRAGA, LAMTOR5, ATG101, ZC3H12A, PRKAG2, FBXL2, ATP6V0C, SH3BP4, GPR137B, MFN2, CLU, PYCARD, MLST8, EXOC7, EXOC4, RIPK2, EEF1A2, EXOC1, ACER2, SNRNP70, EP300, LACRT, HSPA8, WDR81, PHF23, ATM, DAP, TRIM22, LRRK2, MAPT, MAP3K7, PINK1, IKBKG, CAMKK2, PTPN22, EXOC8, CHMP4B, TOMM7, HSP90AA1, RRAGB, FBXW7, UBA5, TMEM150A
Column: peerj-13-19077-s001.xlsx-Table_S1-Unnamed_4

Genes (75): TNFSF10, TNFRSF10A, TRADD, HSP90AA1, PARP1, HMGB1, IFNB1, TRPM7, CHMP4C, BAX, RIPK3, TRAF2, TRAF5, MAPK8, VPS4A, CHMP5, ALOX15, GLUD2, CHMP6, SHARPIN, TNF, CASP8, TYK2, NLRP3, STAT5B, VDAC2, CYLD, STAT2, CHMP2A, CHMP4A, STAT5A, SPATA2, TNFAIP3, CHMP4B, PYCARD, IFNGR2, FAF1, CFLAR, TLR3, TLR4, PLA2G4A, IL33, FASLG, CHMP7, PPID, BIRC3, TNFRSF10B, PGAM5, STAT3, IFNG, TICAM1, RBCK1, EIF2AK2, XIAP, MLKL, PPIA, FTL, STAT4, IFNAR2, VDAC3, CYBB, FAS, JAK2, JAK3, BCL2, RNF31, USP21, CAPN2, CAMK2B, CHMP2B, BIRC2, IRF9, FADD, BID, STAT6
Column: peerj-13-19077-s001.xlsx-Table_S1-Unnamed_5

Genes (12): DLAT, PDHB, LIAS, CDKN2A, FDX1, DLD, GCSH, ATP7A, GLS, SLC31A1, ATP7B, LIPT1
Column: peerj-13-19077-s001.xlsx-Table_S1-Unnamed_6

Genes (5): ADPRS, OGG1, RNF146, HSPA1A, MIF
Column: peerj-13-19077-s001.xlsx-Table_S1-Unnamed_7

Genes (9): MYH14, CDC42, CYBB, ATG5, RNF146, ATG7, RUBCN, RHOA, UVRAG
Column: peerj-13-19077-s001.xlsx-Table_S1-Unnamed_8

Genes (6): MPO, MIA, SLC8A1, PADI4, ELANE, CAMP
Column: peerj-13-19077-s001.xlsx-Table_S1-Unnamed_9

Genes (183): CTSK, MYH9, RAC2, AP4B1, CTSE, DNASE2B, PIP4K2B, MT3, LAMP2, M6PR, CHGA, GNPTG, HEXA, AP4S1, CTSD, LAT2, LAPTM5, PPT1, STXBP1, GAA, STXBP2, IDUA, GCC2, FGR, SNAP23, ATP10B, BLK, CLN3, SLC11A2, IGF2R, RAB34, NEU1, BLOC1S2, ADGRE2, ABCA2, IDS, HEXB, ATP6V0A4, TSLIG3A, CD164, PTGDS, LGMN, GBA1, LIPA, NAPSA, PIP4P1, PIK3C3, FOXF1, SLC17A5, PIK3CD, ARSB, NR4A3, CD63, IL13, SPHK2, PTGDR, CLTA, DNASE2, LAT, GNS, PIP4K2A, ACP5, ABCB9, CLN5, MRGPRX2, GLA, CTSW, CD68, NPC2, GNPTAB, GATA2, CD300A, MFSD8, ARF1, LAPTM4B, IL13RA2, VPS4A, NAGA, GALC, BORCS6, CTSV, SUMF1, CTSO, FLCN, RAB3A, LYN, CTSA, CLTC, SCARB2, VAMP7, HGS, DEF8, LAMP3, VPS33B, S100A13, ATP6V0A2, AGA, LGALS9, MAN2B1, PLA2G3, CTSH, CTSG, AP3M1, NCOA4, BORCS5, FES, MANBA, PLEKHM1, RAB7A, RUBCNL, CD84, SPAG9, CLU, PPT2, GALNS, AP3S1, PIK3CG, VPS33A, NEDD4, SNAPIN, KIT, CTSL, AP4E1, CTSC, FTL, ZFYVE16, TPP1, TFEB, PLA2G15, GUSB, GGA1, ATP6V1H, CTSZ, ACP2, TNFRSF9, CTSS, PSAP, LAPTM4A, BTK, AP3S2, SYK, VAMP8, ARSA, AP3M2, ATP13A2, CBL, SNX16, CPLX2, AP4M1, HDAC6, CLNK, SYTL4, HSPA8, CLTB, ENTPD4, LRRK2, HGSNAT, MAP6, AP3B2, HPS6, FERRY3, SGSH, FER, GAB2, SLC11A1, AP3D1, NAGPA, CTSF, ARSG, ARL8B, GGA2, CTNS, CTSB, TMEM106B, SNX4, GM2A, PLEKHM2, ATP6V0B, UNC13D, GGA3, ATP6V0C, ATP6V0D2, NAGLU
Column: peerj-13-19077-s001.xlsx-Table_S1-Unnamed_10

Genes (6): IKBKG, NFKBIA, CHUK, CA9, RELA, IKBKB
Column: peerj-13-19077-s001.xlsx-Table_S1-Unnamed_11

Genes (84): SLC2A1, IPO7, ATXN10, SMPD4, PCBP2, GCN1, CD2AP, NLN, TRIP6, GTF2I, PML, SLC2A3, UBASH3B, FANCI, ACTA2, DBN1, STRAP, HNRNPU, TARDBP, HNRNPH1, ANP32E, GYS1, BRK1, NDUFS2, FLNA, ACTB, LRPPRC, EPAS1, ACTG1, SQSTM1, HNRNPM, MYH9, NDUFA11, WASF2, NCKAP1, OXSM, SAMM50, HNRNPA3, ACTC1, SLC3A2, NDUFC1, IPO4, RPA1, SLC7A11, NUBPL, TLN1, AAAS, PPM1F, SPART, CYFIP1, ZHX2, ACTG2, NDUFS1, BOP1, PDLIM1, ACTA1, RRP1, IQGAP1, MYH10, RAC1, RUFY1, ABI2, RPN1, NDUFA10, MRPS17, MYL6, INF2, RNH1, DSTN, DHX9, CAPZB, PRDX1, ARMC6, FLNB, PRC1, SART3, NSUN2, CNOT1, CHD4, ACTN4, ACTBL2, CHCHD3, CNOT12, SAFB2
Column: peerj-13-19077-s001.xlsx-Table_S1-Unnamed_13

Genes (64): AGER, TLR4, CD274, MTOR, KPNA2, TNF, BAX, SP1, CDK4, EPHB4, PDIA3, BAK1, HSPA5, HSP90AA1, EIF2AK3, AURKA, ATR, EGR1, RIPK3, ICAM3, STAT3, ABCA1, CFLAR, USP18, BECN1, IFNA2, ITGA4, AHRR, CD209, CDK6, PIK3CA, MLKL, UBE2T, RIGI, IL17RA, ATAD3A, MTIF2, STING1, ERO1A, LDHA, CD47, CTSD, ITGB2, CASP8, BCAP31, PRKCI, RIPK1, RALBP1, KARS1, CXCR2, IL5RA, EIF2S1, ABCB1, SLAMF7, CASP3, PDCD1, TXN, TREM1, PRKCZ, SP3, HMGB1, CALR, APC, P2RX7
Column: peerj-13-19077-s001.xlsx-Table_S1-Unnamed_14

Genes (288): GZMB, C9orf72, RIPK3, JMY, FES, CTSO, TRIM32, ATG2A, SNX16, BMF, ITGA4, FGR, EPHA2, WDR41, MAPK8, CHMP2A, PYCARD, KIT, CD5, TLR4, USP36, BLOC1S2, PRKCD, G6PD, CDK5, TLR3, SLC39A8, CTSA, CASP4, EPM2A, ATP6V0E2, ABI2, LDHA, SLC11A1, GSDMB, CD44, PTPN22, JAK2, LAMTOR3, IL18, GNS, CEBPB, PPARD, TNFSF10, BLK, CLU, CTSB, SLC39A14, PGD, MYL6, BCL2, MLKL, RRAGD, S100A9, GM2A, MSH2, MADD, STEAP3, FXN, SART3, ABL1, MFF, TMC8, PTGDS, PEA15, PADI4, ITGAM, E2F2, LCK, ATF6, CRADD, PIK3R1, BIK, GATA2, SNX32, SUMF1, RPA1, FER, INHBA, ZFYVE16, AP3B2, S100A8, MID2, SNAPIN, IL5RA, KLHL3, LAMTOR5, PERP, NOL3, LY96, PTPN2, USP28, BCL2A1, TRIP6, EIF2AK3, SIAH2, SORT1, QSOX1, BCL3, STAT4, DYRK2, IFI27L2, HYAL2, BID, PLEKHF1, ACO1, TMEM59, KLHL22, ZMYND11, CDKN2D, CD63, CAMP, BIRC3, STXBP2, ABCA1, LAT2, DDIT3, EMC2, GAPDH, TP53, STXBP1, CD2AP, CHMP4B, GLS2, AIM2, FOXO1, SELENOK, TRIM22, LGALS3, MAPK3, PRKCA, JAK3, BAD, AP3M2, ALOX5, ADGRE2, LAMTOR2, ATP6V1E1, DDIAS, HGF, PARP1, PF4, CISD2, CTSD, ATG5, CASP5, BTK, RRAGA, CHMP5, HSBP1, ZMPSTE24, GSKIP, NOG, TBK1, PTGDR, CRIP1, MMP9, ACSL4, ELANE, HNRNPH1, ITGA6, STK3, GALC, SPTLC2, CD274, SNX6, WDFY3, NEU1, TNFRSF25, FAS, FYCO1, LAPTM4A, SLC40A1, ARRB2, TXNDC12, LAT, ABCB1, EPAS1, SMAD3, SKIL, RPS7, GCLM, LTBR, IL10, NKX3-1, PPP1R13B, CD164, GNAI3, ZDHHC3, CYBB, CTSF, SNX4, CTSL, ZHX2, CD84, CHMP4C, CDK6, THBS1, SESN2, CYP1B1, CX3CR1, TXN, CAMKK2, ZC3H12A, YWHAH, ENO1, PRC1, EPHB4, DPP4, CASP3, NBN, ALOX15, CD14, WDR6, USP13, ATR, CTSW, FZD5, CD3E, CTSG, HIP1, TMEM109, AURKA, GLA, PLCG1, CD28, GTF2I, TP53INP2, CHMP7, CHUK, NEDD4, PTGS2, OSBPL7, ACSL3, TFRC, NLRC4, SLC2A3, GCN1, SEPTIN4, TNFRSF12A, FYN, CD24, ATP6V0E1, TPCN1, TRIM6, GRINA, ACKR3, TPT1, TRAF5, VPS13C, FHIT, MPO, ATP6V0B, DLD, PPP3CC, LRPPRC, CD74, AP3S1, VAMP7, MELK, BAG3, TSPO, WDR81, TRIM68, RALB, RPS27L, CD27, PIK3CB, CIDEB, ATM, GGA2, CLTB, HMGB2, FASLG, CHMP2B, NFKBIA, IFNGR2, UBQLN4, TYROBP, PDCD10, RNF146, CTSC, E2F1, TMEM14A, RPTOR, SLC7A11, PRKDC, FADD
Column: peerj-13-19077-s001.xlsx-Table_S2-Supplementary_Table_S2_List_of_differentially_expressed_programmed_cell_death-related_genes

Genes (28): SORT1, TRIM32, LDHA, GNAI3, NCOA4, PGD, RRAGA, DBN1, BCLAF1, EPHA2, CD63, LAMTOR5, NHERF1, ITGAM, GCN1, IDS, MAPK8, TP53INP2, S100A8, MLKL, TXN, S100A9, EPAS1, SLC2A3, CTSA, TMEM109, NLRC4, HSBP1
Column: peerj-13-19077-s001.xlsx-Table_S3-Supplementary_Table_S3_List_of_marker_genes_selected_by_3_machine_learning_algorithms

Genes (12): PGD, CD63, NLRC4, SORT1, TMEM59, GCN1, S100A9, S100A8, KLHL3, HMGB2, TXN, LDHA
Column: peerj-13-19077-s001.xlsx-Table_S3-Unnamed_1

Genes (17): S100A9, TXN, KLHL3, TP53INP2, EPHA2, TRIP6, GALNS, NLRC4, AIM2, CLU, CHMP5, IL7, E2F2, EPAS1, MAPK8, IL5RA, BCLAF1
Column: peerj-13-19077-s001.xlsx-Table_S3-Unnamed_2

Paper: PMC11871900
